Source: Rummagene, which extracts columns of genes from supplementary tables. Genes are given as human symbols even where the study used another organism, and not in the table's order.

Genes (56): ABCD3 ADIPOR2 ALG5 ANXA10 BTF3L4 C17orf58 CFB CYP1B1 ELOVL6 F8 FBN1 FXN FXYD3 GABBR1 GANAB GATAD2A GET1 HIRA IER3IP1 ING5 KCTD20 LETM1 MAPK9 MLEC MPZL3 MX2 MYBL1 MZT1 NAA15 NPR3 NUBPL NUPR1 OAS2 OLR1 PEG10 PLEKHB2 RAP1A RCC1 RPS6KA3 RPUSD4 RUMY1 RUMY2 RUMY4 SEBOX SERP1 SGMS1 SPOPL ST6GALNAC2 TMTC3 TRIM31 TRPS1 TXNIP UBD UBE4A VTN XAF1
Column: 12885_2019_5322_MOESM1_ESM.xlsx-Differential_Data-Annotation
Caption: profiling after VEGFR2 knockdown by using microarray. Microarray data were uploaded as Additional file **1**  The data of microarray analysis of VEGFR2 signaling in gastric cancer cells. (XLSX 18770 kb)

Genes (37): ABCD3 ADIPOR2 ALG5 BTF3L4 C17orf58 ELOVL6 FXN GANAB GATAD2A GET1 HIRA IER3IP1 ING5 KCTD20 LETM1 MAPK9 MLEC MPZL3 MYBL1 MZT1 NAA15 NPR3 NUBPL OLR1 PEG10 PLEKHB2 RCC1 RPS6KA3 RPUSD4 RUMY1 RUMY2 RUMY4 SERP1 SGMS1 SPOPL TMTC3 TRPS1
Column: 12885_2019_5322_MOESM1_ESM.xlsx-Diff_Data_UP-Annotation

Genes (19): ANXA10 CFB CYP1B1 F8 FBN1 FXYD3 GABBR1 MX2 NUPR1 OAS2 RAP1A SEBOX ST6GALNAC2 TRIM31 TXNIP UBD UBE4A VTN XAF1
Column: 12885_2019_5322_MOESM1_ESM.xlsx-Diff_Data_Down-Annotation

Paper: PMC6393973
